Source: Rummagene, which extracts columns of genes from supplementary tables. Genes are given as human symbols even where the study used another organism, and not in the table's order.

Genes (9): CD14, CD163, CD36, CD68, CD86, IL6, MRC1, RPL13, SIGLEC1
Column: fimmu-08-01293.nxml--Primer
Caption: The quality and quantity of the isolated RNA were determined using a The Agilent 2**1**  Primer sequences for all primers used in qRT-PCRCD206CD86CD11bCD68CD169IL-6CD163CD36CD14CD16RPL13Cyclophilin A

Paper: PMC5660602
